Paper: PMC11146744 (part 3 of 3)
Source: Rummagene, which extracts columns of genes from supplementary tables. Genes are given as human symbols even where the study used another organism, and not in the table's order.

Column: pone.0298965.s011.xls-S7_Table_-_A3SS-Unnamed_2
Genes (1114): AAAS, AARSD1, ABCF1, ABI1, ABI2, ACAD11, ACADM, ACADVL, ACIN1, ACTG1, ACTMAP, ACTR6, ADAM19, ADCY3, ADIPOR1, ADSL, AFDN, AGFG1, AK1, AKR1B1, AKT2, ALDH1L2, ALG12, ALG8, ALKBH6, AMZ2, ANAPC15, ANAPC5, ANKHD1, ANKHD1-EIF4EBP3, ANKS6, AP1B1, AP1G2, AP2S1, AP3D1, APBB1, APEH, APH1A, APRT, APTX, ARF4, ARF5, ARFGAP2, ARFIP2, ARHGAP11A, ARHGDIA, ARIH1, ARL16, ARL6IP4, ARNT, ARRB2, ASNS, ASNSD1, ASPH, ATF6B, ATG9A, ATIC, ATP13A1, ATP13A2, ATP2C1, ATP5F1A, ATP5F1D, ATP5MC1, ATP5MC2, ATP5MC3, ATP5MF, ATP5PB, ATP5PO, ATP6V0D1, ATXN2L, AUP1, AURKB, B4GALT3, B9D1, BABAM1, BACC1, BAG6, BAP1, BAZ2A, BBS2, BCKDK, BCL2L12, BCLAF1, BCR, BCS1L, BEX3, BIRC5, BPHL, BRD1, BRD2, BRD7, BRD8, BSDC1, BTN2A2, BZW2, C12orf75, C1orf35, C5orf22, CAD, CALCOCO2, CALD1, CALM1, CALM3, CANX, CAP1, CAPNS1, CARM1, CASC3, CAST, CBR1, CBX3, CBY1, CCDC14, CCDC51, CCDC74A, CCHCR1, CCNB1, CCNC, CCNDBP1, CCNH, CCNL2, CCNQ, CCS, CCT3, CCT7, CD276, CD320, CD46, CD63, CD99, CDC25A, CDC27, CDC37, CDCA3, CDCA5, CDCA7L, CDK10, CDK16, CDK5RAP3, CDKN3, CDV3, CELF1, CENPK, CENPO, CENPT, CENPV, CEP170, CEP350, CERS2, CHCHD6, CHCHD7, CHD1L, CHD4, CHD8, CHMP4A, CHORDC1, CHTF18, CHTOP, CHURC1, CIAPIN1, CIB1, CIRBP, CIZ1, CKAP2, CKB, CKMT1B, CLCC1, CLDND1, CLINT1, CLK1, CLK2, CLK3, CLPTM1L, CNBP, CNIH4, CNOT1, CNOT2, CNOT3, COG4, COL6A2, COMMD3, COMMD4, COMT, COPA, COPE, COPS2, COPS3, COPS5, COPS8, CORO1B, CORO7-PAM16, COX11, COX4I1, CPNE1, CPSF4, CPSF7, CS, CSE1L, CSK, CSNK1D, CSTF2, CTBP2, CTDNEP1, CTDSP2, CTNNB1, CTNND1, CTTN, CUTA, CWF19L1, CYP2R1, DAP3, DAZAP1, DBF4, DBN1, DBNL, DCTN1, DCTN2, DCTN3, DCXR, DDB1, DDB2, DDHD2, DDX11, DDX18, DDX19A, DDX23, DDX24, DDX27, DDX39A, DDX39B, DDX3X, DDX41, DDX42, DDX49, DDX5, DDX54, DDX55, DDX56, DEF8, DERA, DGKZ, DHCR7, DHPS, DHX36, DICER1, DLD, DLST, DMKN, DNAJA2, DNAJC10, DNAJC21, DNAJC4, DNAJC7, DNMT1, DNPEP, DONSON, DOT1L, DPAGT1, DPH1, DPH5, DPM1, DRAP1, DSN1, DUS1L, DUS3L, DUT, DVL2, DVL3, DXO, DYNC1I2, DYNC1LI2, EBP, ECH1, ECI2, ECT2, EDF1, EEF1A1, EEF1D, EFTUD2, EI24, EIF2B2, EIF2B4, EIF3B, EIF3D, EIF3E, EIF3G, EIF3I, EIF4A1, EIF4A2, EIF4B, EIF4G1, EIF4G3, EIF5, EIF5A, ELOB, ELOVL1, ELP2, EMC1, EMC9, EME1, ENTPD6, ENTREP3, ENY2, EPN1, EPN2, ERC1, ERCC3, ERFE, ERGIC1, ERGIC2, ERGIC3, ERI2, ERVK3-1, ESRRA, ESYT1, EWSR1, EXO1, EXOC5, EXOSC2, EXOSC8, FAM193B, FAM219B, FAM234A, FAM3A, FAM53C, FANCI, FASTK, FBLN1, FBXO21, FBXW5, FDPS, FECH, FHOD1, FKBP8, FLII, FLNA, FLOT1, FLT4, FMR1, FN1, FOXRED1, FPGS, FTH1, FTSJ1, FUBP1, FUS, FUZ, FZR1, G3BP1, G6PD, GAA, GALK1, GALNT11, GALT, GART, GATAD2A, GCAT, GCOM1, GDI1, GFUS, GGA2, GIGYF2, GLOD4, GLTP, GLYR1, GMPPA, GMPR2, GNAS, GNL3, GOLGA7, GPAA1, GPAT4, GPATCH4, GPBP1, GPN3, GPR108, GPS1, GPS2, GPSM2, GPX4, GPX8, GRN, GSPT1, GSTK1, GSTP1, GSTZ1, GTF2A2, GTF2H3, GTF3A, GTPBP3, GUCD1, GUK1, H3-3B, HACL2, HAUS4, HAX1, HCFC1, HDDC3, HDGFL2, HDLBP, HEATR6, HES6, HEXA, HGS, HINT2, HLA-C, HLTF, HM13, HMBS, HMG20A, HMG20B, HMGN1, HMGN2, HMGN5, HNRNPC, HNRNPH1, HNRNPR, HNRNPUL1, HOMER2, HOXC6, HSD17B4, HSP90AB1, HTRA2, HYOU1, IAH1, ICE2, IDH3A, IDH3B, IFRD2, IGF2BP2, IGSF8, IK, ILF2, ILF3, ILK, IMMT, IMPDH1, INO80B, INO80E, INPPL1, INTS11, INTS13, INTS14, INTU, IPO4, IRAK1, IRAK1BP1, IST1, ISYNA1, ITFG1, ITGB1BP1, ITSN1, JTB, KAT5, KATNB1, KDM1A, KDM1B, KDM2B, KDM5C, KIF22, KIF2C, KIZ, KLC1, KMT2A, KNSTRN, KNTC1, KPNA2, KRI1, KRTCAP2, KTN1, LAMB1, LAMTOR4, LAPTM4B, LARGE2, LARP1, LARP4, LETMD1, LIMD2, LONP1, LRBA, LRPAP1, LRWD1, LSG1, LSM14B, LSM7, LSM8, LTA4H, LY6E, LYPLA1, LYPLA2, MACROH2A1, MAGED2, MAN2A2, MAN2B1, MAN2C1, MANEAL, MAP2K7, MAP4K4, MAP7D1, MAPK9, MARK3, MATK, MATR3, MBD3, MBD6, MCM2, MCM4, MCM8, MCRS1, MECOM, MED16, MED24, METAP1, METAP2, METTL17, METTL26, METTL3, METTL5, MFF, MGAT4B, MGRN1, MIB1, MIEF1, MINK1, MKNK2, MLLT10, MLST8, MLX, MMAB, MMS19, MOCS2, MORF4L2, MPDU1, MPHOSPH9, MPI, MPV17, MRNIP, MRPL11, MRPL21, MRPL22, MRPL37, MRPL39, MRPL55, MRPL58, MRPL9, MRPS11, MRPS18B, MRPS2, MRPS22, MRPS33, MRPS34, MRS2, MSI2, MTA1, MTAP, MTFP1, MTFR1L, MTG1, MTX2, MVD, MYBBP1A, MYL6, MYO19, MZT2A, NAA15, NAA20, NACA, NAE1, NAP1L1, NAP1L4, NASP, NAT9, NAXE, NCAPD3, NCAPG, NCAPG2, NCAPH2, NCBP2, NCKIPSD, NCLN, NCOR1, NCOR2, NDUFA10, NDUFS7, NDUFV1, NEK2, NELFE, NFE2L1, NFYC, NIT2, NKAPD1, NKIRAS2, NLRX1, NME1, NOC2L, NOLC1, NOP16, NOP2, NOP56, NOSIP, NPEPPS, NPL, NPRL2, NRGN, NSD2, NSFL1C, NSUN5, NT5C, NT5DC2, NTHL1, NUBP2, NUDT4, NUDT5, NUP107, NUP188, NUP205, NUP214, NUP85, NUP88, NUSAP1, NXF1, ODC1, OGA, OGFOD1, OGT, ORC2, ORC3, OS9, OST4, OTUB1, PAAF1, PABIR2, PABPC1, PACSIN3, PAF1, PAM16, PAPOLA, PARP2, PBK, PBRM1, PCBP2, PCCB, PCED1A, PCGF3, PCMTD2, PDAP1, PDCD2, PDCD4, PDCD6IP, PDHA1, PDHB, PDLIM5, PDLIM7, PDS5A, PDXK, PES1, PEX11B, PEX5, PFAS, PFDN5, PFKL, PFN2, PGD, PGGHG, PHB2, PHF10, PHF23, PHF6, PHKG2, PICALM, PIGH, PIGT, PIGU, PIH1D1, PIK3R2, PILRB, PIP5K1A, PITRM1, PKMYT1, PKP4, PLAGL1, PLD3, PLEKHM2, PLRG1, PLXND1, PMF1, PMPCB, POFUT2, POLA2, POLD1, POLD2, POLDIP3, POLE, POLR2E, POLR2J3, POLR3E, POLRMT, POP4, POU2F1, PPAT, PPHLN1, PPIE, PPIG, PPP1R7, PPP2R2D, PPP2R5D, PPP4C, PPP4R2, PPP4R3A, PPP6R3, PPT1, PPT2, PPWD1, PQBP1, PRELID1, PRELID3B, PRKAG1, PRKAR1A, PRKCB, PRKCSH, PRMT5, PRP4K, PRPF31, PRPSAP2, PRR13, PRRC2B, PRRC2C, PSAP, PSIP1, PSMA3, PSMA4, PSMA6, PSMA7, PSMB3, PSMB4, PSMC1, PSMC3IP, PSMC4, PSMD2, PSMD9, PSME1, PSME2, PSME3, PSPH, PSRC1, PTBP1, PTCD3, PTGES2, PTGR2, PTMA, PTMS, PTOV1, PTPRF, PTPRU, PUM1, PUSL1, PWP1, PYCR1, QKI, QPCTL, QTRT1, RAB34, RAB4A, RAB5A, RAB8A, RABAC1, RABL6, RACK1, RAD23A, RAD54L, RALGAPB, RAN, RANBP1, RANBP3, RANGRF, RAP1B, RBBP7, RBFOX2, RBM17, RBM23, RBM26, RBM33, RBM39, RBM42, RBM5, RBM7, RBM8A, RBMX, RECQL4, REEP2, RELA, REPS1, RER1, REX1BD, REXO2, RFC1, RFC2, RFC4, RFXANK, RHOT2, RIOK1, RITA1, RMDN1, RMP64, RNASET2, RNF10, RNF126, RNF138, RNF181, RNF220, RNF8, RNH1, ROBO1, RPAIN, RPE, RPF2, RPL10A, RPL13A, RPL15, RPL18, RPL22L1, RPL27A, RPL3, RPL30, RPL32, RPL4, RPL9, RPLP0, RPP21, RPS13, RPS15, RPS15A, RPS16, RPS2, RPS21, RPS25, RPS27A, RPS3, RPS3A, RPS6KB2, RPS7, RPS9, RPUSD3, RRM1, RRP7A, RSL1D1, RSRC2, RSRP1, RTCA, RTRAF, RUSC1, RUVBL1, RUVBL2, RWDD4, SAAL1, SAFB, SAP30BP, SART3, SBF1, SC5D, SCAF11, SCAF4, SCAMP3, SCPEP1, SCRIB, SCRN2, SCYL1, SDCBP, SEC31A, SEC62, SECISBP2, SEL1L, SELENBP1, SELENOK, SERBP1, SERF2, SERPINF1, SETD5, SETD6, SETDB1, SF1, SF3B2, SFXN1, SH2B1, SH3PXD2B, SHISA5, SHMT2, SKIC8, SLBP, SLC11A2, SLC19A1, SLC20A1, SLC25A10, SLC25A39, SLC25A4, SLC29A2, SLC35A2, SLC35B1, SLC37A3, SLC39A3, SLC44A1, SLC75A1, SLIRP, SMARCA4, SMARCC2, SMARCD3, SMARCE1, SMC4, SMIM19, SMNDC1, SMPD4, SMYD2, SNAP23, SNF8, SNRPB, SNRPD1, SNTB2, SNX1, SNX2, SNX5, SON, SORD, SPAG5, SPAG9, SPCS2, SPDL1, SREK1, SRP68, SRPK1, SRRM1, SRRT, SRSF10, SRSF11, SRSF5, SSR1, SSR2, ST6GALNAC6, STAU1, STK11, STK25, STK26, STRADB, STRN4, STUB1, STX10, STX16, STX4, STX5, SUGP2, SUMF2, SUMO1, SUN1, SUPT20H, SUPT7L, SURF4, TACC3, TAF1C, TAF1D, TALDO1, TARBP2, TARDBP, TARS1, TASOR, TBL2, TCEA2, TCEAL4, TCF3, TCOF1, TCP1, TDRKH, TECR, TELO2, TFAP4, TFDP1, TFDP2, THG1L, THOC2, THOP1, TIAL1, TIMELESS, TIMM44, TLE3, TM7SF2, TM7SF3, TM9SF1, TMBIM6, TMED4, TMEM134, TMEM141, TMEM147, TMEM161A, TMEM179B, TMEM259, TMEM39A, TMEM39B, TMEM41B, TMEM50B, TMEM9, TMX2, TNPO1, TNPO2, TONSL, TOP1MT, TOP3B, TOPBP1, TP53, TPGS2, TPR, TPT1, TRA2B, TRABD, TRAF4, TRAF7, TRAP1, TRAPPC2L, TRAPPC3, TRAPPC4, TRAPPC8, TRIM28, TRIM41, TRIP12, TRMT1, TRMT112, TRMT2A, TROAP, TRPT1, TRRAP, TSEN2, TSLIG1, TSNAX, TTC14, TTC19, TTK, TTLL4, TUBGCP2, TUBGCP6, TXN2, UAP1, UBA1, UBA52, UBAP2L, UBE2D3, UBE2O, UBE2T, UBL4A, UBQLN4, UBXN1, UCHL1, UCHL5, UCK1, UFSP2, ULK3, UNC45A, UNG, UQCR11, UROD, USF2, USP10, USP34, USP39, USP48, USP5, UTP18, UTP4, VAC14, VARS2, VEGFB, VMP1, VPS28, VPS51, WAC, WDR11, WDR18, WDR41, WDR45, WDR45B, WDR54, WDR75, WDR77, WDR83OS, WRNIP1, WSB1, XPNPEP1, XPO1, XPO5, XRCC3, XRCC5, XRCC6, YARS2, YIPF3, YJEFN3, YTHDC1, YWHAZ, YY1AP1, ZBTB44, ZC3H11A, ZC3H14, ZC3HC1, ZFAND1, ZFAND6, ZNF106, ZNF24, ZNF410, ZNF513, ZNF559, ZNF598, ZNF664, ZNF711, ZNF839, ZNHIT3, ZSWIM8, ZUP1, ZW10, ZWINT

Column: pone.0298965.s012.xls-S8_Table_-_A5SS-Unnamed_1
Genes (870): ABCD4, ABHD17A, ACAA1, ACO2, ACTG1, ACTL6A, ACTR6, ADAR, ADARB1, ADD1, ADISSP, ADSL, AFDN, AGBL5, AGPAT1, AIF1L, AIRIM, AKAP8L, AKR1A1, AKR1B1, AKT2, ALDH18A1, ALDOA, ALG6, ALMS1, AMZ2, ANAPC11, ANAPC5, ANKHD1-EIF4EBP3, ANXA2, ANXA5, AP1G2, APEH, APEX1, APLP2, APOC1, APRT, ARF1, ARFGAP2, ARHGAP19, ARHGDIA, ARIH1, ARL16, ARL6IP1, ARL6IP4, ARMC10, ARRB2, ATG9A, ATP5F1A, ATP5MC1, ATP5MG, ATP5PO, ATP6AP1, ATXN2L, AUP1, AURKB, BABAM1, BACC1, BACE2, BAG6, BAX, BAZ2A, BCAR1, BCL11A, BCL2L1, BCL2L12, BCL9, BCR, BDH2, BECN1, BLTP2, BLVRB, BPTF, BRCA1, BRD2, BRMS1, BSCL2, BTAF1, BUB1B, BUD23, BZW1, BZW2, C12orf57, C1orf35, C8orf76, CABIN1, CABYR, CALD1, CAND1, CANX, CAPN2, CAPRIN2, CARD8, CARS1, CAST, CBX1, CCDC14, CCNL1, CD151, CD46, CDC37, CDCA5, CDK10, CDK16, CDK5RAP3, CDT1, CENPH, CENPT, CENPW, CENPX, CEP170, CEP295, CETN3, CFAP410, CFL2, CHCHD3, CHD3, CHD8, CHID1, CHMP1A, CHTF18, CIRBP, CIZ1, CKB, CLASRP, CLDND1, CLIP1, CLK1, CLK3, CLPP, CLPTM1L, CLPX, CLSTN1, CLTC, CMTR1, CNBP, CNOT1, CNOT8, COMMD4, COMMD6, COPG1, COPS3, COPS6, CORO6, COX4I1, COX7A2, COX7C, CPNE1, CPSF1, CPSF3, CPSF7, CRK, CS, CSDE1, CSNK1G2, CTBP1, CTNND1, CTSL, CUTA, CYB5A, CYREN, CYRIB, DAP3, DBF4, DBN1, DBNDD2, DBNL, DCTN1, DCTN2, DCXR, DDX46, DDX47, DDX5, DDX56, DENND5A, DET1, DGKZ, DHPS, DIMT1, DLST, DMKN, DNAJC11, DNAJC19, DNMT1, DNTTIP1, DPH1, DPY30, DSN1, DUS1L, DUS3L, DVL1, DVL2, DVL3, DYNC2I1, E2F4, E4F1, ECI1, ECT2, EEF1A1, EEF1D, EEF1G, EFTUD2, EGLN2, EHMT2, EIF2D, EIF3F, EIF3G, EIF3K, EIF3L, EIF4A1, EIF4B, EIF4G1, EIF4G2, EIF6, ELOVL1, ELP5, ELP6, EMC1, EMC4, EME1, EMP3, ENGASE, ENTR1, ENY2, EOLA1, EOLA2, EPB41L2, ETF1, EWSR1, EXO1, EXOSC1, EXOSC10, EXOSC2, EZH2, FAHD2A, FAM184A, FANCI, FAR1, FASTK, FASTKD4, FBXL19, FBXL3, FBXO38, FBXW5, FIBP, FKBP10, FLAD1, FLII, FLOT1, FLOT2, FNTA, FSD1, FXYD5, GAA, GALT, GANAB, GAPDH, GART, GCFC2, GEMIN2, GET1, GGA2, GGCX, GLDC, GLOD4, GMPR2, GNAS, GNL3, GNPAT, GOLGA3, GORASP2, GOT2, GPAA1, GPS1, GRHPR, GRK2, GRN, GSTA4, GSTCD, GSTK1, GSTZ1, GTF3C1, GTF3C4, GTPBP3, GUK1, GUSB, GYG1, HARS1, HAUS1, HAUS4, HAX1, HDAC3, HDLBP, HEXA, HEY1, HLA-C, HM13, HMBS, HMG20A, HMGA1, HMGN1, HMGN2, HMGN3, HNRNPA1, HNRNPAB, HNRNPC, HNRNPH1, HNRNPH3, HNRNPLL, HNRNPM, HSD17B10, HSD17B4, HSF1, HSPA9, HTRA2, HUWE1, IDH3B, IMMT, IMP4, IMPDH1, INCENP, INO80B, INPP4A, INTS1, INTS10, INTS11, INTS14, IP6K2, IPO4, IREB2, IRF2BP2, IRF3, ISOC1, ISYNA1, ITFG1, ITGB1, ITGB1BP1, ITPA, JKAMP, JMJD8, JPT1, JTB, KANSL2, KAT2A, KAT6B, KBTBD2, KDM3B, KDM5C, KHDRBS1, KHSRP, KIAA1191, KIF22, KIF2A, KLC1, KLHDC2, KNSTRN, KRI1, KRTCAP2, LAMTOR4, LARP1, LARP7, LARS1, LAS1L, LETMD1, LGALS3BP, LGMN, LIG1, LIN54, LMBR1, LONP1, LSM1, LSS, LZTR1, MAD2L2, MAEA, MAGOHB, MAP4K4, MAPK12, MAPK3, MARCHF6, MARS1, MATR3, MCM4, MCMBP, MCTS1, MDH2, MDK, MDM2, MEN1, METTL23, METTL26, METTL3, MGAT4B, MGME1, MGST1, MID1, MLF2, MMS19, MPI, MPV17, MRI1, MRPL11, MRPL2, MRPL21, MRPL38, MRPL43, MRPL52, MRPL55, MRPL9, MRPS11, MRPS2, MRPS23, MRRF, MSH6, MTA1, MTARC1, MTCH1, MTIF2, MTX1, MYL6, MYL6B, N4BP2L2, NAA10, NAA38, NAA40, NAE1, NAP1L1, NCAPG, NCBP2, NCBP3, NCOR1, NCOR2, NDUFA10, NDUFA13, NDUFA3, NDUFAF7, NDUFB10, NDUFS1, NDUFS5, NDUFS7, NDUFS8, NDUFV1, NDUFV2, NECAP2, NELFCD, NELFE, NEMP1, NETO2, NFAT5, NFATC4, NFE2L1, NFE2L2, NFS1, NIT2, NLE1, NLN, NMD3, NME3, NMRAL1, NOB1, NOC2L, NOLC1, NONO, NOP56, NOSIP, NPEPPS, NPRL2, NT5C, NT5C3B, NT5DC2, NTAN1, NTMT1, NUBP2, NUCB1, NUP98, OCIAD1, OGT, OS9, OSBPL1A, OTUD5, P4HB, PABPC1, PABPC4, PAN2, PARK7, PARL, PARP1, PARP2, PAXBP1, PAXIP1, PAXX, PBK, PBRM1, PCCB, PCGF2, PCK2, PCMT1, PCNT, PCNX4, PDCD6, PDXDC1, PEA15, PELP1, PES1, PEX1, PEX19, PEX5, PFKM, PHB1, PHC2, PHF5A, PHIP, PHKG2, PHPT1, PHYHD1, PIGT, PIH1D1, PIMREG, PIN1, PITRM1, PKM, PKMYT1, PLD3, PLEKHG4, PLK4, PLPBP, PLRG1, PMPCB, PMS1, PNISR, PNPLA8, PNPT1, POLD1, POLE3, POLL, POLR1A, POLR2E, POLR2F, POLR2G, POLR2I, POLR3H, POP5, POR, PPA2, PPIA, PPIE, PPIF, PPIH, PPME1, PPP1CC, PPP1R16A, PPP1R7, PPP2R2A, PPP4C, PPP4R3A, PPP5C, PQBP1, PRC1, PRDM4, PRKCSH, PRKRA, PRMT5, PRPF31, PRPF38A, PRPF39, PRPS2, PSMA4, PSMA7, PSMC3, PSMC3IP, PSMC6, PSMD1, PSMD11, PSMD4, PSMD9, PSME1, PSME3, PTGES2, PTGES3, PTK2, PTK7, PTMA, PTPA, PTPN18, PTPRU, PUM1, PUS7L, QARS1, QTRT1, QTRT2, R3HCC1, RAB10, RAB34, RAB5IF, RAB7A, RABGGTB, RABL6, RACGAP1, RACK1, RAD51AP1, RAD51C, RADX, RAI14, RAN, RANBP3, RAP1B, RBM3, RBM39, RBM4, RBM8A, RBMS1, RDH11, RECQL4, RELL2, REPS1, RETSAT, REX1BD, RFC2, RFX5, RHOT2, RINT1, RIOK3, RLIG1, RNF126, RNF167, RNF187, RNF214, RNF220, RNPEP, RPAIN, RPL10, RPL10A, RPL12, RPL13A, RPL17, RPL18, RPL18A, RPL21, RPL26, RPL28, RPL3, RPL30, RPL35A, RPL41, RPL6, RPL7A, RPL7L1, RPL9, RPLP0, RPP21, RPP25L, RPS11, RPS12, RPS15A, RPS16, RPS19, RPS2, RPS25, RPS3, RPS3A, RPS8, RPSA, RPUSD1, RPUSD3, RRBP1, RRM1, RRP1, RSL24D1, RSRC2, RSRP1, RUSC1, RWDD2B, SART3, SAT2, SCAMP3, SCARB1, SCO1, SDC2, SDHB, SDHC, SEC11C, SEC31A, SEC61G, SELENBP1, SELENOF, SELENOH, SF1, SFSWAP, SGO1, SHMT2, SIGMAR1, SKP1, SLAIN1, SLC25A1, SLC25A3, SLC25A37, SLC29A1, SLC37A4, SLC50A1, SLC52A2, SLC7A6, SLIRP, SLX9, SMARCB1, SMARCC2, SMARCD2, SMC4, SMG7, SMPD4, SMYD2, SND1, SNF8, SNRNP70, SNRPA, SNRPD3, SRRM1, SRSF1, SRSF5, SRSF7, SRSF9, SSNA1, SSR2, SSR3, STARD7, STK11, STK25, STOX1, STRN4, STT3A, STUB1, STX10, STX16, STX4, STX5, SUCLG1, SUMF2, SUMO3, SUPT7L, SUV39H2, SYNGR1, TAF15, TAF1D, TAF6, TALDO1, TARBP2, TARDBP, TAX1BP1, TBL2, TBL3, TCEAL1, TCEAL4, TCF25, TCF3, TDRKH, TECR, TEDC2, TFB1M, TFDP1, TFG, TFRC, THOC2, THOC5, THOC6, THOC7, THOP1, TIA1, TIMELESS, TIMM50, TKT, TLE3, TM9SF1, TMEM106C, TMEM126B, TMEM128, TMEM147, TMEM208, TMEM230, TMEM9, TMEM94, TMX1, TP53BP1, TP53I3, TPRKB, TRAF4, TRAPPC2L, TRAPPC4, TRAPPC6A, TRIM24, TRIO, TRMT1, TRO, TROAP, TRPT1, TSLIG1, TSN, TSPAN17, TSR1, TTC19, TTLL3, TUBG1, TUBGCP4, TXNDC17, TXNRD1, U2AF2, U2SURP, UBAP2L, UBE2D3, UBE2I, UBE2J2, UBE2N, UBE2V1, UBE2Z, UBL5, UBN1, UBQLN1, UFD1, UIMC1, ULK3, UMPS, UPF1, UQCRH, UROD, USB1, USP48, USP5, USP9X, UTP4, VAMP7, VARS1, VARS2, VCL, VIM, VPS25, VPS28, VTI1B, WAC, WBP2, WDR18, WDR26, WDR4, WDR41, WDR74, XBP1, XPNPEP1, XPO1, XPO5, XPOT, YBEY, YBX3, YDJC, YIF1A, YIPF3, YWHAE, YY1AP1, ZC3H11A, ZC3H14, ZC3H18, ZFAND1, ZMAT2, ZNF207, ZNF24, ZNF410, ZNF598, ZNF652, ZNF664, ZNF692, ZNF75D, ZNHIT1, ZWINT, ZXDC

Column: pone.0298965.s012.xls-S8_Table_-_A5SS-Unnamed_2
Genes (867): ABCD4, ABHD17A, ACAA1, ACO2, ACTG1, ACTL6A, ACTR6, ADAR, ADARB1, ADD1, ADISSP, ADSL, AFDN, AGBL5, AGPAT1, AIF1L, AIRIM, AKAP8L, AKR1A1, AKR1B1, AKT2, ALDH18A1, ALDOA, ALG6, ALMS1, AMZ2, ANAPC11, ANAPC5, ANKHD1-EIF4EBP3, ANXA2, ANXA5, AP1G2, APEH, APEX1, APLP2, APOC1, APRT, ARF1, ARFGAP2, ARHGAP19, ARHGDIA, ARIH1, ARL16, ARL6IP1, ARL6IP4, ARMC10, ARRB2, ATG9A, ATP5F1A, ATP5MC1, ATP5MG, ATP5PO, ATP6AP1, ATXN2L, AUP1, AURKB, BABAM1, BACC1, BACE2, BAG6, BAX, BAZ2A, BCAR1, BCL11A, BCL2L1, BCL2L12, BCL9, BCR, BDH2, BECN1, BLTP2, BLVRB, BPTF, BRCA1, BRD2, BRMS1, BSCL2, BTAF1, BUB1B, BUD23, BZW1, BZW2, C12orf57, C1orf35, C8orf76, CABIN1, CABYR, CALD1, CAND1, CANX, CAPN2, CAPRIN2, CARD8, CARS1, CAST, CBX1, CCDC14, CCNL1, CD151, CD46, CDC37, CDCA5, CDK10, CDK16, CDK5RAP3, CDT1, CENPH, CENPT, CENPW, CEP170, CEP295, CETN3, CFAP410, CFL2, CHCHD3, CHD3, CHD8, CHID1, CHMP1A, CHTF18, CIRBP, CIZ1, CKB, CLASRP, CLDND1, CLIP1, CLK1, CLK3, CLPP, CLPTM1L, CLPX, CLSTN1, CLTC, CMTR1, CNBP, CNOT1, CNOT8, COMMD4, COMMD6, COPG1, COPS3, COPS6, CORO6, COX4I1, COX7A2, COX7C, CPNE1, CPSF1, CPSF3, CPSF7, CRK, CS, CSDE1, CSNK1G2, CTBP1, CTNND1, CTSL, CUTA, CYB5A, CYREN, CYRIB, DAP3, DBF4, DBN1, DBNDD2, DBNL, DCTN1, DCTN2, DCXR, DDX46, DDX47, DDX5, DDX56, DENND5A, DET1, DGKZ, DHPS, DIMT1, DLST, DMKN, DNAJC11, DNAJC19, DNMT1, DNTTIP1, DPH1, DPY30, DSN1, DUS1L, DUS3L, DVL1, DVL2, DVL3, DYNC2I1, E2F4, E4F1, ECI1, ECT2, EEF1A1, EEF1D, EEF1G, EFTUD2, EGLN2, EHMT2, EIF2D, EIF3F, EIF3G, EIF3K, EIF3L, EIF4A1, EIF4B, EIF4G1, EIF4G2, EIF6, ELOVL1, ELP5, ELP6, EMC1, EMC4, EME1, EMP3, ENGASE, ENTR1, ENY2, EOLA1, EOLA2, EPB41L2, ETF1, EWSR1, EXO1, EXOSC1, EXOSC10, EXOSC2, EZH2, FAHD2A, FAM184A, FANCI, FAR1, FASTK, FASTKD4, FBXL19, FBXL3, FBXO38, FBXW5, FIBP, FKBP10, FLAD1, FLII, FLOT1, FLOT2, FNTA, FSD1, FXYD5, GAA, GALT, GANAB, GAPDH, GART, GCFC2, GEMIN2, GET1, GGA2, GGCX, GLDC, GLOD4, GMPR2, GNAS, GNL3, GNPAT, GOLGA3, GORASP2, GOT2, GPAA1, GPS1, GRHPR, GRK2, GRN, GSTA4, GSTCD, GSTK1, GSTZ1, GTF3C1, GTF3C4, GTPBP3, GUK1, GUSB, GYG1, HARS1, HAUS1, HAUS4, HAX1, HDAC3, HDLBP, HEXA, HEY1, HLA-C, HM13, HMBS, HMG20A, HMGA1, HMGN1, HMGN2, HMGN3, HNRNPA1, HNRNPAB, HNRNPC, HNRNPH1, HNRNPH3, HNRNPLL, HNRNPM, HSD17B10, HSD17B4, HSF1, HSPA9, HTRA2, HUWE1, IDH3B, IMMT, IMP4, IMPDH1, INCENP, INO80B, INPP4A, INTS1, INTS10, INTS11, INTS14, IP6K2, IPO4, IREB2, IRF2BP2, IRF3, ISOC1, ISYNA1, ITFG1, ITGB1, ITGB1BP1, ITPA, JKAMP, JMJD8, JPT1, JTB, KANSL2, KAT2A, KAT6B, KBTBD2, KDM3B, KDM5C, KHDRBS1, KHSRP, KIAA1191, KIF22, KIF2A, KLC1, KLHDC2, KNSTRN, KRI1, KRTCAP2, LAMTOR4, LARP1, LARP7, LARS1, LAS1L, LETMD1, LGALS3BP, LGMN, LIG1, LIN54, LMBR1, LONP1, LSM1, LSS, LZTR1, MAD2L2, MAEA, MAGOHB, MAP4K4, MAPK12, MAPK3, MATR3, MCM4, MCMBP, MCTS1, MDH2, MDK, MDM2, MEN1, METTL23, METTL26, METTL3, MGAT4B, MGME1, MGST1, MID1, MLF2, MMS19, MPI, MPV17, MRI1, MRPL11, MRPL2, MRPL21, MRPL38, MRPL43, MRPL52, MRPL55, MRPL9, MRPS11, MRPS2, MRPS23, MRRF, MSH6, MTA1, MTCH1, MTIF2, MTX1, MYL6, MYL6B, N4BP2L2, NAA10, NAA38, NAA40, NAE1, NAP1L1, NCAPG, NCBP2, NCBP3, NCOR1, NCOR2, NDUFA10, NDUFA13, NDUFA3, NDUFAF7, NDUFB10, NDUFB8, NDUFS1, NDUFS5, NDUFS7, NDUFS8, NDUFV1, NDUFV2, NECAP2, NELFCD, NELFE, NEMP1, NETO2, NFAT5, NFATC4, NFE2L1, NFE2L2, NFS1, NIT2, NLE1, NLN, NMD3, NME3, NMRAL1, NOB1, NOC2L, NOLC1, NONO, NOP56, NOSIP, NPEPPS, NPRL2, NT5C, NT5C3B, NT5DC2, NTAN1, NTMT1, NUBP2, NUCB1, NUP98, OCIAD1, OGT, OS9, OSBPL1A, OTUD5, P4HB, PABPC1, PABPC4, PAN2, PARK7, PARL, PARP1, PARP2, PAXBP1, PAXIP1, PAXX, PBK, PBRM1, PCCB, PCGF2, PCK2, PCMT1, PCNT, PCNX4, PDCD6, PDXDC1, PEA15, PELP1, PES1, PEX1, PEX19, PEX5, PFKM, PHB1, PHC2, PHF5A, PHIP, PHKG2, PHPT1, PHYHD1, PIGT, PIH1D1, PIMREG, PIN1, PITRM1, PKM, PKMYT1, PLD3, PLEKHG4, PLK4, PLPBP, PLRG1, PMPCB, PMS1, PNISR, PNPLA8, PNPT1, POLD1, POLE3, POLL, POLR1A, POLR2E, POLR2F, POLR2G, POLR2I, POLR3H, POP5, POR, PPA2, PPIA, PPIE, PPIF, PPIH, PPME1, PPP1CC, PPP1R16A, PPP1R7, PPP2R2A, PPP4C, PPP4R3A, PPP5C, PQBP1, PRC1, PRDM4, PRKCSH, PRKRA, PRMT5, PRPF31, PRPF38A, PRPF39, PRPS2, PSMA4, PSMA7, PSMC3, PSMC3IP, PSMC6, PSMD1, PSMD11, PSMD4, PSMD9, PSME1, PSME3, PTGES2, PTGES3, PTK2, PTK7, PTMA, PTPA, PTPN18, PTPRU, PUM1, PUS7L, QTRT1, QTRT2, R3HCC1, RAB10, RAB34, RAB5IF, RAB7A, RABGGTB, RABL6, RACGAP1, RACK1, RAD51AP1, RAD51C, RADX, RAI14, RAN, RANBP3, RAP1B, RBM3, RBM39, RBM4, RBM8A, RBMS1, RDH11, RECQL4, RELL2, REPS1, RETSAT, REX1BD, RFC2, RFX5, RHOT2, RINT1, RIOK3, RLIG1, RNF126, RNF167, RNF187, RNF214, RNF220, RNPEP, RPAIN, RPL10, RPL10A, RPL12, RPL13A, RPL17, RPL18, RPL18A, RPL21, RPL26, RPL28, RPL3, RPL30, RPL35A, RPL41, RPL6, RPL7A, RPL7L1, RPL9, RPLP0, RPP21, RPP25L, RPS11, RPS12, RPS15A, RPS16, RPS19, RPS2, RPS25, RPS3, RPS3A, RPS8, RPSA, RPUSD1, RPUSD3, RRBP1, RRM1, RRP1, RSL24D1, RSRC2, RSRP1, RUSC1, RWDD2B, SART3, SAT2, SCAMP3, SCARB1, SCO1, SDC2, SDHB, SDHC, SEC11C, SEC31A, SEC61G, SELENBP1, SELENOH, SF1, SFSWAP, SGO1, SHMT2, SIGMAR1, SKP1, SLAIN1, SLC25A1, SLC25A3, SLC25A37, SLC29A1, SLC37A4, SLC50A1, SLC52A2, SLC7A6, SLIRP, SLX9, SMARCB1, SMARCC2, SMARCD2, SMC4, SMG7, SMPD4, SMYD2, SND1, SNF8, SNRNP70, SNRPA, SNRPD3, SOD2, SRRM1, SRSF1, SRSF5, SRSF7, SRSF9, SSNA1, SSR2, SSR3, STARD7, STK11, STK25, STOX1, STRN4, STT3A, STUB1, STX10, STX16, STX4, STX5, SUCLG1, SUMF2, SUMO3, SUPT7L, SUV39H2, SYNGR1, TAF15, TAF1D, TAF6, TALDO1, TARBP2, TARDBP, TAX1BP1, TBL2, TBL3, TCEAL1, TCEAL4, TCF25, TCF3, TDRKH, TECR, TEDC2, TFB1M, TFDP1, TFG, TFRC, THOC2, THOC5, THOC6, THOC7, THOP1, TIA1, TIMELESS, TIMM50, TKT, TLE3, TM9SF1, TMEM106C, TMEM126B, TMEM128, TMEM147, TMEM208, TMEM230, TMEM9, TMEM94, TMX1, TP53BP1, TP53I3, TPRKB, TRAF4, TRAPPC2L, TRAPPC4, TRAPPC6A, TRIM24, TRIO, TRMT1, TRO, TROAP, TRPT1, TSLIG1, TSN, TSPAN17, TSR1, TTC19, TTLL3, TUBG1, TUBGCP4, TXNDC17, TXNRD1, U2AF2, U2SURP, UBAP2L, UBE2D3, UBE2I, UBE2J2, UBE2N, UBE2V1, UBE2Z, UBL5, UBN1, UBQLN1, UFD1, UIMC1, ULK3, UMPS, UPF1, UQCRH, UROD, USB1, USP48, USP5, USP9X, UTP4, VAMP7, VARS1, VARS2, VCL, VIM, VPS25, VPS28, VTI1B, WAC, WBP2, WDR18, WDR26, WDR4, WDR41, WDR74, XBP1, XPNPEP1, XPO1, XPO5, XPOT, YBEY, YBX3, YDJC, YIF1A, YIPF3, YWHAE, YY1AP1, ZC3H11A, ZC3H14, ZC3H18, ZFAND1, ZMAT2, ZNF207, ZNF24, ZNF286A, ZNF410, ZNF598, ZNF652, ZNF664, ZNF692, ZNF75D, ZNHIT1, ZWINT, ZXDC

Column: pone.0298965.s013.xls-S9_Table_-_AS_genes-Unnamed_1; pone.0298965.s013.xls-S9_Table_-_AS_genes-Unnamed_2
Genes (6): CTNND1, FGFR2, PTBP1, SCRIB, SLK, TCF7L2
